Paper: PMC3223918
Gene lists read by software from the paper's tables and supplementary files (Rummagene). Names were converted to human gene symbols, whatever the organism studied; row order is not kept.

Column: v1.xml-Table_2-Antigen
Genes (6): CACNA1D MBP CACNA1G CACNA1I CACNA1B CACNA1E
